Gene lists read by software from the paper's tables and supplementary files (Rummagene). Names were converted to human gene symbols, whatever the organism studied; row order is not kept.

Genes (50): A2ML1 AADACL2 AAK1 AAMP ABCA1 ABCA12 ABCA3 ABCA4 ABCA7 ABCA8 ABCB1 ABCB11 ABCB4 ABCB5 ABCB6 ABCC1 ABCC10 ABCC12 ABCC2 ABCC3 ABCC4 ABCC5 ABCC6 ABCC8 ABCC9 ABCE1 ABCG1 ABCG2 ABCG4 ABCG8 ABHD12 ABHD15 ABHD17A ABHD17B ABHD2 ABHD6 ABI3BP ABO ABRA ACE ACE2 ACHE ACKR1 ACKR2 ACKR3 ACKR4 ACP3 ACP4 ACP7 ACRBP
Column: crc-24-0176_table_s2_suppst2.docx-0-A1BG

Genes (51): ACVR1B ACVR1C ACVR2A ACVR2B ACVRL1 ADA ADA2 ADAM10 ADAM11 ADAM12 ADAM15 ADAM18 ADAM2 ADAM20 ADAM21 ADAM22 ADAM23 ADAM29 ADAM30 ADAM32 ADAM33 ADAM7 ADAM8 ADAM9 ADAMDEC1 ADAMTS1 ADAMTS10 ADAMTS13 ADAMTS15 ADAMTS16 ADAMTS17 ADAMTS18 ADAMTS19 ADAMTS3 ADAMTS4 ADAMTS5 ADAMTS6 ADAMTS8 ADAMTS9 ADAMTSL1 ADAMTSL2 ADAMTSL3 ADAMTSL5 ADCY3 ADCY4 ADCY5 ADCY6 ADCY9 ADCYAP1 ADCYAP1R1 ADD2
Column: crc-24-0176_table_s2_suppst2.docx-0-ACVR1

Genes (48): ADGRA2 ADGRA3 ADGRB1 ADGRB2 ADGRB3 ADGRD1 ADGRD2 ADGRE1 ADGRE2 ADGRE3 ADGRE5 ADGRF1 ADGRF3 ADGRF4 ADGRF5 ADGRG1 ADGRG2 ADGRG3 ADGRG4 ADGRG5 ADGRG7 ADGRL1 ADGRL4 ADIPOQ ADIPOR1 ADIPOR2 ADM ADM2 ADM5 ADORA1 ADORA2A ADORA2B ADORA3 ADPGK ADRA1A ADRA1B ADRA1D ADRA2A ADRA2B ADRA2C ADRB1 ADRB2 ADRB3 ADTRP AEBP1 AFM AFP AGER
Column: crc-24-0176_table_s2_suppst2.docx-0-ADGRA1

Genes (53): AGER AGGF1 AGR2 AGRP AGT AGTR1 AGTR2 AGTRAP AHCY AHSG AIF1L AIMP1 AJAP1 AKR1A1 AKR1B10 ALB ALCAM ALG10 ALG10B ALK ALKAL1 ALKAL2 ALOX12 ALPG ALPI ALPL ALPP AMBN AMBP AMELX AMELY AMH AMHR2 AMIGO1 AMIGO2 AMIGO3 AMN AMTN AMY2A AMY2B ANG ANGPT1 ANGPT2 ANGPT4 ANGPTL2 ANGPTL3 ANGPTL4 ANGPTL5 ANGPTL6 ANGPTL7 ANGPTL8 ANKH ANKS1B
Column: crc-24-0176_table_s2_suppst2.docx-0-AGER

Genes (49): ANO10 ANO2 ANO3 ANO4 ANO5 ANO6 ANO7 ANO9 ANOS1 ANPEP ANTXR1 ANTXR2 ANTXRL ANXA1 ANXA13 ANXA2 ANXA3 ANXA5 ANXA6 ANXA7 ANXA9 AOAH AOC1 AOC2 AOC3 AP2A2 APBB1 APCDD1 APCS APELA APH1B APLN APLNR APLP1 APLP2 APMAP APOA1 APOA2 APOA4 APOA5 APOC1 APOC2 APOC3 APOC4 APOD APOE APOF APOH APOL1
Column: crc-24-0176_table_s2_suppst2.docx-0-ANO1

Genes (51): APOL4 APOM APOO APP AQP1 AQP10 AQP2 AQP3 AQP4 AQP5 AQP6 AQP7 AQP8 AQP9 ARC ARHGAP17 ARHGEF1 ARHGEF2 ARMH4 ARSF ARSI ARSJ ARSK ART3 ART4 ART5 ARTN ASAH1 ASAH2 ASGR1 ASGR2 ASIC1 ASIC2 ASIC3 ASIC4 ASIC5 ASIP ASPN ASPRV1 ASTN1 ATP10D ATP11A ATP11B ATP11C ATP13A1 ATP13A2 ATP13A4 ATP1A1 ATP1A2 ATP1A3 ATP1A4
Column: crc-24-0176_table_s2_suppst2.docx-0-APOL4

Genes (48): ATP1A4 ATP1B1 ATP1B2 ATP1B3 ATP2B2 ATP2B3 ATP2B4 ATP2C2 ATP4A ATP4B ATP5F1A ATP6AP2 ATP6V0A2 ATP6V0E1 ATP7B ATP9A ATP9B ATRAID ATRN ATRNL1 AVP AVPR1A AVPR1B AVPR2 AXL AZGP1 B2M B3GAT1 B4GALT1 B4GAT1 BACE1 BACE2 BAG6 BAGE BAGE3 BAGE4 BAGE5 BAIAP2L2 BAMBI BASP1 BCAM BCAN BCHE BDKRB1 BDKRB2 BDNF BEST1 BEST2
Column: crc-24-0176_table_s2_suppst2.docx-0-ATP1A4

Genes (51): BEST3 BEST4 BGLAP BGN BLK BMP1 BMP10 BMP15 BMP2 BMP3 BMP4 BMP5 BMP6 BMP7 BMP8A BMP8B BMPER BMPR1A BMPR1B BMPR2 BOC BPI BPIFA1 BPIFA2 BPIFA3 BPIFB1 BPIFB2 BPIFB3 BPIFB4 BPIFB6 BPIFC BRICD5 BRINP2 BRINP3 BRS3 BSG BSND BSPH1 BST1 BST2 BTBD17 BTC BTD BTLA BTN1A1 BTN2A1 BTN2A2 BTN3A1 BTN3A2 BTN3A3 BTNL2
Column: crc-24-0176_table_s2_suppst2.docx-0-BEST3

Genes (53): BTNL8 BTNL9 C11orf87 C15orf61 C16orf89 C17orf67 C19orf18 C1QA C1QB C1QBP C1QC C1QL1 C1QL2 C1QL3 C1QL4 C1QTNF1 C1QTNF12 C1QTNF2 C1QTNF3 C1QTNF4 C1QTNF5 C1QTNF6 C1QTNF7 C1QTNF8 C1QTNF9 C1QTNF9B C1R C1RL C1S C1orf210 C1orf54 C2 C2orf66 C2orf69 C3 C3AR1 C4BPA C4BPB C5AR1 C5AR2 C5orf46 C6 C6orf120 C6orf15 C6orf89 C7 C8A FREY1 IL40 MTNAP1 POPDC1 SPRING1 UQCC6
Column: crc-24-0176_table_s2_suppst2.docx-0-BTNL3

Genes (53): C8B C8G C9 C9orf72 CA11 CA12 CA14 CA2 CA4 CA6 CA9 CABP1 CABP2 CABP7 CACHD1 CACNA1A CACNA1C CACNA1S CACNA2D1 CACNA2D2 CACNA2D3 CACNA2D4 CACNB1 CACNB3 CACNB4 CACNG1 CACNG2 CACNG3 CACNG4 CACNG5 CACNG6 CACNG7 CADM1 CADM2 CADM3 CADM4 CALCA CALCB CALCR CALCRL CALHM1 CALHM4 CALHM6 CALN1 CALR CALU CALY CAMK1G CAMK2A CAMK2D CAMK2G CFAP95 S1PR3
Column: crc-24-0176_table_s2_suppst2.docx-0-C8A

Genes (65): CAMLG CAMP CANT1 CAPG CAPN1 CAPN10 CARTPT CASP4 CASR CATSPER1 CATSPER2 CATSPER3 CATSPER4 CATSPERD CATSPERE CATSPERG CBARP CBLIF CBLN1 CBLN2 CBLN3 CBLN4 CCBE1 CCDC126 CCDC134 CCDC3 CCDC70 CCDC80 CCER2 CCK CCKAR CCKBR CCL1 CCL11 CCL13 CCL14 CCL15 CCL16 CCL17 CCL18 CCL19 CCL2 CCL20 CCL21 CCL22 CCL23 CCL24 CCL25 CCL26 CCL27 CCL28 CCL3 CCL3L1 CCL4 CCL5 CCL7 CCL8 CCN1 CCN2 CCN3 CCN4 CCN5 CCN6 CCNYL1 CCR1
Column: crc-24-0176_table_s2_suppst2.docx-1-CAMK2N1

Genes (53): CCR10 CCR2 CCR3 CCR4 CCR5 CCR6 CCR7 CCR8 CCR9 CCRL2 CD101 CD109 CD14 CD151 CD160 CD163 CD163L1 CD164 CD164L2 CD177 CD180 CD19 CD1A CD1B CD1C CD1D CD1E CD2 CD200 CD200R1 CD200R1L CD207 CD209 CD22 CD226 CD24 CD244 CD247 CD248 CD27 CD274 CD276 CD28 CD300A CD300C CD300E CD300H CD300LB CD300LD CD300LF CD300LG CD302 UQCC4
Column: crc-24-0176_table_s2_suppst2.docx-1-CCR1

Genes (45): CD320 CD33 CD34 CD36 CD37 CD38 CD3D CD3E CD3G CD4 CD40 CD40LG CD44 CD46 CD47 CD48 CD5 CD52 CD53 CD55 CD58 CD59 CD5L CD6 CD63 CD68 CD69 CD7 CD70 CD72 CD74 CD79A CD79B CD80 CD81 CD82 CD83 CD84 CD8A CD8B CD8B2 CD9 CD93 CD96 CD99
Column: crc-24-0176_table_s2_suppst2.docx-1-CD302

Genes (62): CD99L2 CDCP1 CDCP2 CDH1 CDH11 CDH12 CDH13 CDH15 CDH16 CDH17 CDH18 CDH19 CDH2 CDH20 CDH22 CDH23 CDH26 CDH3 CDH4 CDH5 CDH6 CDH7 CDH8 CDH9 CDHR1 CDHR2 CDHR3 CDHR4 CDIPT CDNF CDON CDSN CEACAM1 CEACAM16 CEACAM19 CEACAM20 CEACAM21 CEACAM3 CEACAM4 CEACAM5 CEACAM6 CEACAM7 CEACAM8 CELA1 CELA2A CELA2B CELSR1 CELSR3 CEMIP2 CEND1 CER1 CES4A CES5A CETP CFB CFC1 CFC1B CFD CFH CFHR1 CFHR2 CFHR3
Column: crc-24-0176_table_s2_suppst2.docx-1-CD99L2

Genes (61): CFHR5 CFI CFP CGA CGB1 CGB2 CGB3 CGB7 CHAD CHADL CHGA CHGB CHI3L1 CHI3L2 CHIA CHIC2 CHID1 CHIT1 CHL1 CHODL CHRD CHRDL1 CHRDL2 CHRFAM7A CHRM1 CHRM2 CHRM3 CHRM4 CHRM5 CHRNA1 CHRNA10 CHRNA2 CHRNA3 CHRNA4 CHRNA5 CHRNA6 CHRNA7 CHRNA9 CHRNB1 CHRNB2 CHRNB3 CHRNB4 CHRND CHRNE CHRNG CHST9 CHSY1 CIB1 CILP CILP2 CKAP4 CKLF CLC CLCA1 CLCA2 CLCA4 CLCF1 CLCN2 CLCN3 CLCN4 CLCNKB
Column: crc-24-0176_table_s2_suppst2.docx-1-CFHR4

Genes (63): CLDN10 CLDN11 CLDN12 CLDN14 CLDN15 CLDN16 CLDN17 CLDN18 CLDN19 CLDN2 CLDN20 CLDN22 CLDN23 CLDN24 CLDN25 CLDN3 CLDN34 CLDN4 CLDN5 CLDN6 CLDN7 CLDN8 CLDN9 CLDND1 CLEC10A CLEC11A CLEC12A CLEC12B CLEC14A CLEC17A CLEC18A CLEC18B CLEC18C CLEC1A CLEC1B CLEC2A CLEC2B CLEC2D CLEC3A CLEC3B CLEC4A CLEC4C CLEC4D CLEC4E CLEC4F CLEC4G CLEC4M CLEC5A CLEC6A CLEC7A CLEC9A CLIC1 CLIC4 CLMP CLPS CLPSL1 CLPSL2 CLPTM1 CLPTM1L CLRN2 CLSTN1 CLSTN2 CLSTN3
Column: crc-24-0176_table_s2_suppst2.docx-1-CLDN1

Genes (65): CLU CLUL1 CMA1 CMKLR1 CMTM2 CMTM3 CMTM4 CMTM5 CMTM6 CMTM7 CNDP1 CNGA1 CNGA2 CNGA3 CNGA4 CNGB1 CNGB3 CNMD CNNM1 CNNM2 CNNM4 CNP CNPY4 CNR1 CNR2 CNST CNTFR CNTN1 CNTN2 CNTN3 CNTN4 CNTN5 CNTN6 CNTNAP1 CNTNAP2 CNTNAP3 CNTNAP3B CNTNAP5 COCH COL10A1 COL13A1 COL15A1 COL17A1 COL19A1 COL1A1 COL1A2 COL20A1 COL21A1 COL23A1 COL25A1 COL26A1 COL28A1 COL3A1 COL4A3 COL6A1 COL6A2 COL8A1 COL9A1 COL9A2 COLEC10 COLEC11 COLEC12 COLQ COMP COMT
Column: crc-24-0176_table_s2_suppst2.docx-1-CLTRN

Genes (63): CORIN CORT CP CPA1 CPA2 CPA4 CPA5 CPA6 CPB1 CPB2 CPD CPE CPLX3 CPM CPN1 CPN2 CPO CPQ CPXM1 CPXM2 CPZ CR1 CR1L CR2 CRB1 CRB2 CRB3 CREG1 CREG2 CRELD1 CRELD2 CRH CRHBP CRHR1 CRHR2 CRIM1 CRISP2 CRISP3 CRISPLD1 CRISPLD2 CRLF1 CRLF2 CRLF3 CRP CRTAC1 CRTAM CRTAP CSF1 CSF1R CSF2 CSF2RA CSF2RB CSF3 CSF3R CSH1 CSH2 CSHL1 CSMD2 CSN1S1 CSN2 CSN3 CSNK2B CSPG4
Column: crc-24-0176_table_s2_suppst2.docx-1-COMT

Genes (66): CSPG5 CST1 CST11 CST2 CST3 CST4 CST5 CST6 CST7 CST8 CST9 CST9L CSTL1 CT83 CTF1 CTHRC1 CTLA4 CTNNA1 CTNNB1 CTNS CTRB1 CTRB2 CTSB CTSD CTSG CUTA CUZD1 CX3CL1 CX3CR1 CXADR CXCL1 CXCL10 CXCL11 CXCL12 CXCL13 CXCL14 CXCL16 CXCL17 CXCL2 CXCL3 CXCL5 CXCL6 CXCL8 CXCL9 CXCR1 CXCR2 CXCR3 CXCR4 CXCR5 CXCR6 CXorf66 CYB5D2 CYBA CYBB CYBRD1 CYSLTR1 CYSLTR2 CYTH1 CYTL1 CYYR1 DAG1 DAGLA DAGLB DAND5 DAPP1 DCBLD1
Column: crc-24-0176_table_s2_suppst2.docx-1-CSPG5

Genes (64): DCC DCD DCHS1 DCLK1 DCN DCST1 DCSTAMP DDR1 DDR2 DEFA1 DEFA3 DEFA4 DEFA5 DEFA6 DEFB1 DEFB103B DEFB104B DEFB105B DEFB106B DEFB107B DEFB108B DEFB110 DEFB112 DEFB113 DEFB114 DEFB115 DEFB116 DEFB118 DEFB119 DEFB121 DEFB123 DEFB124 DEFB125 DEFB126 DEFB127 DEFB128 DEFB129 DEFB130A DEFB131A DEFB131B DEFB132 DEFB134 DEFB135 DEFB136 DES DGCR2 DGKB DHH DHRS11 DHRS13 DHRS4L2 DHRS7B DHRS7C DHRSX DIO3 DIRAS1 DIRAS2 DIRAS3 DISP1 DKK1 DKK2 DKK3 DKK4 DKKL1
Column: crc-24-0176_table_s2_suppst2.docx-1-DCBLD2

Genes (72): DLG3 DLG4 DLK1 DLK2 DLL1 DLL3 DLL4 DMD DMKN DMP1 DNAJB4 DNAJC16 DNASE1 DNASE1L2 DNASE1L3 DNER DPEP1 DPEP2 DPP10 DPP4 DPP6 DPP7 DPT DRAXIN DRD1 DRD2 DRD3 DRD4 DRD5 DSC1 DSC2 DSC3 DSCAM DSG1 DSG2 DSG3 DSG4 DUOX1 DUOX2 DUOXA1 DUOXA2 DUSP15 DYNAP EBAG9 EBI3 ECE1 ECM1 ECM2 ECRG4 ECSCR EDA EDA2R EDAR EDDM3A EDDM3B EDIL3 EDN1 EDN2 EDN3 EDNRA EDNRB EFEMP1 EFEMP2 EFNA1 EFNA2 EFNA3 EFNA4 EFNA5 EFNB1 EFNB2 EFNB3 EFR3A
Column: crc-24-0176_table_s2_suppst2.docx-2-DLG2

Genes (54): EGFL6 EGFL7 EGFL8 EGFLAM EGFR ELAPOR1 ELAPOR2 ELFN1 ELN ELSPBP1 EMB EMC1 EMC10 EMC7 EMCN EMID1 EMILIN1 EMILIN2 EMILIN3 EMP1 EMP2 ENAM ENDOD1 ENDOU ENG ENHO ENO1 ENO2 ENOX1 ENOX2 ENPP1 ENPP2 ENPP3 ENPP4 ENPP5 ENPP6 ENPP7 ENTPD1 ENTPD2 ENTPD3 ENTPD5 ENTPD6 ENTPD8 EPB41L2 EPB41L3 EPB41L5 EPCAM EPDR1 EPGN EPHA1 EPHA10 EPHA2 EPHA3 EPHA4
Column: crc-24-0176_table_s2_suppst2.docx-2-EGF

Genes (57): ARB2A EPHA6 EPHA7 EPHA8 EPHB1 EPHB2 EPHB3 EPHB4 EPHB6 EPHX4 EPO EPOR EPPIN EPYC ERAS ERBB2 ERBB3 ERBB4 EREG ERFE ERMAP ERVFRD-1 ERVH48-1 ERVMER34-1 ERVW-1 ESAM ESM1 ESR1 EVA1C EVC EVI2A EVI2B EXTL2 F10 F11 F11R F12 F13A1 F13B F2 F2R F2RL1 F2RL2 F2RL3 F3 F5 F7 F8 F9 FADS2 FAIM2 FAM168B FAM171A1 FAM171A2 FAM171B FAM174A FAM174B
Column: crc-24-0176_table_s2_suppst2.docx-2-EPHA5

Genes (49): FAM180B FAM187B FAM209A FAM209B FAM20A FAM20C FAM234A FAM24A FAM24B FAM3A FAM3B FAM3D FAP FAS FASLG FBLN1 FBLN2 FBLN5 FBLN7 FBN3 FCAMR FCAR FCER1A FCER1G FCER2 FCGR1A FCGR2A FCGR2B FCGR2C FCGR3A FCGR3B FCGRT FCMR FCN1 FCN2 FCN3 FCRL1 FCRL2 FCRL3 FCRL4 FCRL5 FCRL6 FCRLA FDCSP FETUB FFAR1 FFAR2 FFAR3 ZBED8L
Column: crc-24-0176_table_s2_suppst2.docx-2-FAM180A

Genes (54): FGA FGB FGF1 FGF10 FGF16 FGF17 FGF18 FGF19 FGF2 FGF20 FGF21 FGF22 FGF23 FGF3 FGF4 FGF5 FGF6 FGF7 FGF8 FGF9 FGFBP1 FGFBP2 FGFBP3 FGFR1 FGFR2 FGFR3 FGFR4 FGFRL1 FGG FGL1 FGL2 FIBCD1 FIBIN FITM1 FITM2 FJX1 FKRP FLNB FLOT1 FLRT1 FLRT2 FLRT3 FLT1 FLT3 FLT3LG FLT4 FLVCR1 FLVCR2 FMO5 FMOD FMR1NB FNDC10 FNDC4 FNDC5
Column: crc-24-0176_table_s2_suppst2.docx-2-FFAR4

Genes (61): FOLH1 FOLR1 FOLR2 FOLR3 FPR1 FPR2 FPR3 FRZB FSHB FSHR FST FSTL1 FSTL3 FSTL4 FSTL5 FUCA2 FURIN FXYD1 FXYD2 FXYD3 FXYD4 FXYD5 FXYD6 FXYD7 FZD1 FZD10 FZD2 FZD4 FZD5 FZD6 FZD7 FZD8 FZD9 G6PD GABBR1 GABBR2 GABRA1 GABRA2 GABRA3 GABRA4 GABRA5 GABRA6 GABRB1 GABRB2 GABRB3 GABRD GABRE GABRG1 GABRG2 GABRG3 GABRP GABRQ GABRR1 GABRR2 GABRR3 GAD2 GAL GALNT1 GALNT2 GALP GALR1
Column: crc-24-0176_table_s2_suppst2.docx-2-FNDC7

Genes (64): GALR3 GARS1 GAS6 GASK1A GAST GATD1 GBP1 GC GCG GCGR GCNT7 GDF1 GDF10 GDF11 GDF15 GDF2 GDF3 GDF5 GDF6 GDF7 GDF9 GDNF GDPD1 GDPD2 GDPD3 GDPD4 GDPD5 GFOD1 GFOD2 GFRA1 GFRA2 GFRA3 GFRA4 GFRAL GGH GGT1 GGT5 GGT6 GGT7 GGTLC1 GGTLC2 GH1 GH2 GHR GHRH GHRHR GHRL GHSR GINM1 GIP GIPR GJA1 GJA10 GJA3 GJA4 GJA5 GJA8 GJA9 GJB1 GJB2 GJB3 GJB4 GJB5 LOC102724197
Column: crc-24-0176_table_s2_suppst2.docx-2-GALR2

Genes (62): GJB7 GJC1 GJC2 GJC3 GJD2 GJD3 GJD4 GKN1 GKN2 GLB1L GLB1L2 GLDN GLG1 GLIPR1 GLIPR1L1 GLIPR1L2 GLP1R GLP2R GLRA1 GLRA2 GLRA3 GLRB GLT1D1 GML GNA11 GNA13 GNA15 GNAS GNB1 GNB3 GNB4 GNG11 GNG12 GNG2 GNG5 GNGT1 GNLY GNPTG GNRH1 GNRH2 GNRHR GP1BA GP1BB GP2 GP5 GP6 GP9 GPA33 GPBAR1 GPC1 GPC2 GPC3 GPC4 GPC5 GPC6 GPER1 GPHA2 GPHB5 GPI GPIHBP1 GPLD1 GPM6A
Column: crc-24-0176_table_s2_suppst2.docx-2-GJB6

Genes (66): ACKR5 CMKLR2 GPM6B GPNMB GPR101 GPR108 GPR119 GPR12 GPR132 GPR135 GPR137 GPR137B GPR137C GPR139 GPR141 GPR142 GPR143 GPR146 GPR148 GPR149 GPR15 GPR150 GPR151 GPR152 GPR153 GPR156 GPR157 GPR158 GPR160 GPR161 GPR162 GPR17 GPR171 GPR173 GPR174 GPR176 GPR179 GPR18 GPR183 GPR20 GPR21 GPR22 GPR25 GPR26 GPR27 GPR3 GPR31 GPR32 GPR33 GPR34 GPR35 GPR37 GPR37L1 GPR39 GPR4 GPR42 GPR45 GPR50 GPR52 GPR55 GPR6 GPR61 GPR62 GPR63 GPR65 GPR68
Column: crc-24-0176_table_s2_suppst2.docx-2-GPM6B

Genes (64): GPHRB GPR78 GPR82 GPR83 GPR84 GPR85 GPR87 GPR88 GPRC5A GPRC5B GPRC5C GPRC5D GPRC6A GPX3 GPX5 GPX6 GPX7 GREM1 GREM2 GRIA1 GRIA2 GRIA3 GRIA4 GRID1 GRID2 GRIK1 GRIK2 GRIK3 GRIK4 GRIK5 GRIN1 GRIN2A GRIN2B GRIN2C GRIN2D GRIN3A GRIN3B GRK7 GRM1 GRM2 GRM3 GRM4 GRM5 GRM6 GRM7 GRM8 GRN GRP GRPR GSG1L GSG1L2 GSN GUCA2A GUCA2B GUCY2C GUCY2D GUCY2F GYPA GYPB GYPC GYPE GZMA GZMK GZMM
Column: crc-24-0176_table_s2_suppst2.docx-2-GPR75

Genes (61): C19orf38 HAMP HAPLN1 HAPLN2 HAPLN3 HAPLN4 HAS1 HAS2 HAS3 HAVCR1 HAVCR2 HBEGF HCAR1 HCAR2 HCAR3 HCK HCN1 HCN2 HCN3 HCN4 HCRTR1 HCRTR2 HCST HDGF HEPACAM HEPH HEPHL1 HFE HGFAC HHIP HHIPL1 HHIPL2 HHLA1 HHLA2 HIGD1B HIGD1C HIGD2B HILPDA HJV HLA-A HLA-B HLA-C HLA-DOA HLA-DOB HLA-DPA1 HLA-DPB1 HLA-DQA1 HLA-DQA2 HLA-DQB1 HLA-DQB2 HLA-DRA HLA-DRB1 HLA-DRB3 HLA-DRB4 HLA-DRB5 HLA-E HLA-F HLA-G HMGB1 HMGB2 HMMR
Column: crc-24-0176_table_s2_suppst2.docx-3-HABP2

Genes (66): HMSD HNRNPA2B1 HOMER1 HOMER2 HOMER3 HP HPN HPR HPSE HPSE2 HPX HRG HRH1 HRH2 HRH3 HRH4 HS6ST1 HSD11B1L HSD17B11 HSD17B13 HSD17B7 HSP90AB1 HSPB6 HTN1 HTN3 HTR1A HTR1B HTR1D HTR1E HTR1F HTR2A HTR2B HTR2C HTR3A HTR3B HTR3C HTR3D HTR3E HTR4 HTR5A HTR6 HTR7 HTRA1 HTRA3 HTRA4 HVCN1 HYAL1 HYAL2 HYAL3 HYAL4 IAPP IBSP ICAM1 ICAM2 ICAM3 ICAM4 ICAM5 ICOS ICOSLG IDE IER3 IFI30 IFITM1 IFITM10 IFITM2 IFITM3
Column: crc-24-0176_table_s2_suppst2.docx-3-HMMR

Genes (54): IFNA10 IFNA14 IFNA16 IFNA17 IFNA2 IFNA21 IFNA4 IFNA5 IFNA6 IFNA7 IFNA8 IFNAR1 IFNAR2 IFNB1 IFNE IFNG IFNGR1 IFNGR2 IFNK IFNL1 IFNL2 IFNL3 IFNL4 IFNLR1 IFNW1 IGDCC3 IGDCC4 IGF1 IGF1R IGF2 IGFALS IGFBP1 IGFBP2 IGFBP3 IGFBP4 IGFBP5 IGFBP6 IGFBP7 IGFBPL1 IGFL1 IGFL2 IGFL3 IGFL4 IGFLR1 IGIP IGL IGLL1 IGLL5 IGLON5 IGSF1 IGSF11 IGSF21 IGSF23 IGSF3
Column: crc-24-0176_table_s2_suppst2.docx-3-IFITM5

Genes (54): IGSF6 IGSF8 IGSF9 IGSF9B IHH IL10 IL10RA IL10RB IL11 IL11RA IL12A IL12B IL12RB1 IL12RB2 IL13 IL13RA1 IL13RA2 IL15 IL15RA IL16 IL17A IL17B IL17C IL17D IL17F IL17RA IL17RB IL17RC IL17RD IL17RE IL18 IL18BP IL18R1 IL18RAP IL19 IL1A IL1B IL1R1 IL1R2 IL1RAP IL1RAPL1 IL1RAPL2 IL1RN IL2 IL20 IL20RA IL20RB IL21 IL21R IL22 IL22RA1 IL33R IL36R IL38
Column: crc-24-0176_table_s2_suppst2.docx-3-IGSF5

Genes (65): IL23A IL23R IL24 IL25 IL26 IL27 IL27RA IL2RA IL2RB IL2RG IL3 IL31 IL31RA IL32 IL33 IL34 IL36A IL36B IL36G IL36RN IL37 IL3RA IL4 IL4R IL5 IL5RA IL6 IL6R IL6ST IL7 IL7R IL9 IL9R ILDR1 IMPG1 INHA INHBA INHBB INHBC INHBE INPP5D INS INSL3 INSL4 INSL5 INSL6 INSR INSRR ISG15 ISLR ISLR2 ISM1 ISM2 ITFG1 ITGA10 ITGA11 ITGA2 ITGA2B ITGA3 ITGA4 ITGA5 ITGA6 ITGA7 ITGA8 ITGA9
Column: crc-24-0176_table_s2_suppst2.docx-3-IL22RA2

Genes (63): ITGAD ITGAE ITGAL ITGAM ITGAV ITGAX ITGB1 ITGB2 ITGB3 ITGB4 ITGB5 ITGB6 ITGB7 ITGB8 ITGBL1 ITIH1 ITIH2 ITIH3 ITIH4 ITIH6 ITLN1 ITLN2 ITM2A ITM2B ITM2C ITPRIPL1 ITPRIPL2 IYD IZUMO1 IZUMO1R IZUMO2 IZUMO3 IZUMO4 JAG1 JAG2 JAM2 JAM3 JAML JCHAIN JTB KARS1 KAZALD1 KCNA1 KCNA10 KCNA2 KCNA3 KCNA4 KCNA5 KCNA6 KCNA7 KCNAB2 KCNB1 KCND1 KCND2 KCNE1 KCNE2 KCNE3 KCNE4 KCNE5 KCNG1 KCNG3 KCNG4 KCNH1
Column: crc-24-0176_table_s2_suppst2.docx-3-ITGA9

Genes (66): C5orf15 KCNH2 KCNH3 KCNH4 KCNH5 KCNH6 KCNH7 KCNH8 KCNIP1 KCNIP2 KCNIP3 KCNJ1 KCNJ10 KCNJ11 KCNJ12 KCNJ13 KCNJ14 KCNJ15 KCNJ16 KCNJ18 KCNJ2 KCNJ3 KCNJ4 KCNJ5 KCNJ6 KCNJ8 KCNJ9 KCNK1 KCNK10 KCNK12 KCNK13 KCNK16 KCNK17 KCNK2 KCNK4 KCNK5 KCNK6 KCNK7 KCNK9 KCNMA1 KCNMB1 KCNMB2 KCNMB3 KCNMB4 KCNN1 KCNN2 KCNN3 KCNN4 KCNQ1 KCNQ2 KCNQ3 KCNQ4 KCNQ5 KCNS1 KCNS2 KCNS3 KCNT1 KCNT2 KCNV1 KCNV2 KCTD12 KDR KEL KERA KIAA0319 KIAA0319L
Column: crc-24-0176_table_s2_suppst2.docx-3-KCNH2

Genes (64): KIAA2013 KIDINS220 KIR2DL1 KIR2DL2 KIR2DL3 KIR2DL4 KIR2DL5A KIR2DL5B KIR2DS1 KIR2DS2 KIR2DS3 KIR2DS4 KIR2DS5 KIR3DL1 KIR3DL2 KIR3DL3 KIR3DS1 KIRREL1 KIRREL2 KIRREL3 KISS1 KISS1R KIT KITLG KL KLB KLK10 KLK11 KLK12 KLK13 KLK14 KLK15 KLK2 KLK3 KLK4 KLK5 KLK6 KLK7 KLK8 KLK9 KLKB1 KLRB1 KLRC1 KLRC2 KLRC3 KLRC4 KLRD1 KLRF1 KLRF2 KLRG1 KLRG2 KLRK1 KNG1 KRAS KREMEN1 KREMEN2 KRT19 KRTDAP L1CAM LACRT LAD1 LAG3 LAIR1 LAIR2
Column: crc-24-0176_table_s2_suppst2.docx-3-KIAA0319L

Genes (60): C18orf54 C6orf58 LALBA LAMA4 LAMB2 LAMC1 LAMC3 LAMP1 LAMP2 LAMP5 LAPTM4B LAT LAT2 LAX1 LAYN LBP LCAT LCK LCN1 LCN10 LCN12 LCN15 LCN2 LCN6 LCN8 LCN9 LCP1 LCT LCTL LDLR LDLRAD2 LDLRAD3 LEAP2 LECT2 LEFTY1 LEFTY2 LEP LEPR LGALS1 LGALS3 LGALS3BP LGALS9 LGI1 LGI2 LGI3 LGI4 LGR4 LGR5 LGR6 LHB LHCGR LHFPL2 LHFPL3 LHFPL4 LHFPL5 LIF LIFR LILRA1 LILRA2 LILRA3
Column: crc-24-0176_table_s2_suppst2.docx-3-LAIR2

Genes (61): LILRA5 LILRA6 LILRB1 LILRB2 LILRB3 LILRB4 LILRB5 LIM2 LIME1 LIMS2 LINGO1 LINGO2 LINGO3 LINGO4 LIPC LIPF LIPG LIPH LIPI LIPK LIPM LIPN LMBR1 LMBR1L LMBRD1 LMBRD2 LNPEP LOX LOXL1 LOXL2 LOXL3 LOXL4 LPAR1 LPAR2 LPAR3 LPAR4 LPAR5 LPAR6 LPL LPO LRCH3 LRFN1 LRFN2 LRFN3 LRFN4 LRFN5 LRG1 LRIG1 LRIG2 LRIG3 LRIT2 LRP1 LRP10 LRP11 LRP12 LRP3 LRP4 LRP5 LRP6 LRP8 SOFU1
Column: crc-24-0176_table_s2_suppst2.docx-3-LILRA4

Paper: PMC11583010 (part 1 of 2)
